Paper: PMC7943968
Source: Rummagene, which extracts columns of genes from supplementary tables. Genes are given as human symbols even where the study used another organism, and not in the table's order.

Column: main.nxml--P_to_T_gene
Caption: was the top 1 pathway in −log10(P) (ADORA2A/CD5L/CXCR2/LBP/LSP1/ZNF148). (Detailed gene information is shown in **Table 3**)  The characteristics of 29 hub genesC2CFBHLA-DOBITGALITGAMDNMBPNCAPH2BLNKTTYH1ECEL1NDST4HAMPAGR2TRAF3IP3GBGT1HSPA2HIST1H2BKPFKMARF4ACAT2PABPC3ALDH1A3EEF1B2ADORA2ACD5LCXCR2LBPLSP1ZNF148
Genes (29): ACAT2, ADORA2A, AGR2, ALDH1A3, ARF4, BLNK, C2, CD5L, CFB, CXCR2, DNMBP, ECEL1, EEF1B2, GBGT1, H2BC12, HAMP, HLA-DOB, HSPA2, ITGAL, ITGAM, LBP, LSP1, NCAPH2, NDST4, PABPC3, PFKM, TRAF3IP3, TTYH1, ZNF148
